Paper: PMC11480806
Source: Rummagene, which extracts columns of genes from supplementary tables. Genes are given as human symbols even where the study used another organism, and not in the table's order.

Column: mmc3.xlsx-DEGs_ARID1A_iPSC_FC-Table_S2_-_Differentially_expressed_genes_at_the_iPSC_stage_in_CSS_lines_relative_to_CTRL_lines
Genes (100): AASS, ACCS, ADAMTS16, AJAP1, ANKRD7, APC2, ARSD, AURKC, BTK, C1QL2, CHCHD2, CHODL, CLN8, CPXM1, CTHRC1, CTSF, DDX3Y, DIAPH2, DPEP1, DPP10, EEFSEC, EIF1AY, ENTREP2, EPHA10, ERAS, EXOC3L1, F8A3, FPGT, FPGT-TNNI3K, FRMPD4, FZD2, GABRG1, GAL, GATD3, GLT1D1, GSTM5, HLA-A, HLA-F, HTR7, IP6K3, IZUMO2, KCNF1, KDM5D, KITLG, KLK7, KLKB1, LDHD, LRRIQ3, MDGA1, METTL27, MICB, MNS1, MYL5, NEBL, PCDHA3, PCDHGA10, PCDHGA11, PGA3, PIWIL2, PLEKHB1, PLP1, PRNP, PTPRB, PWP2, RAB9B, RBM46, RGN, RGPD2, RNF222, RPS4Y1, SDR42E1, SKIC2, SLC15A4, SLC2A5, SLITRK4, SMYD2, SPINK5, SYT4, TACR1, TFF3, TRIM22, TRPC5, USP9X, USP9Y, UTY, ZIC1, ZNF208, ZNF229, ZNF257, ZNF492, ZNF528, ZNF534, ZNF572, ZNF578, ZNF662, ZNF676, ZNF728, ZNF729, ZNF98, ZNF99

Column: mmc7.xlsx-DEGs_ARID1A_D10_CNCC-Table_S6_-_Differentially_expressed_genes_in_CSS_lines_relative_to_CTRL_lines_in_D10_CNCCs
Genes (599): A2M, ACAP3, ACE, ACSS1, ACY1, ADAMTS9, ADGRB1, AFG3L2, AIFM1, AJAP1, AKR1B15, ALG13, ALKBH2, ANAPC15, ANKRD13B, ANKRD24, ANKRD7, ANO4, ANTXR2, AP2M1, AP3B2, APLNR, ARAP2, ARC, ARG2, ARID1A, ARMC9, ARPIN-AP3S2, ARSD, ASAH2B, ASPNAT, ATP4A, ATP6V1D, AZI2, AZIN2, B3GALNT1, B3GLCT, B3GNT5, BACE1, BCAN, BCL2L10, BGN, BHLHE41, BLCAP, BMP2, BMP8A, BTG3, BTK, C12orf56, C13orf42, C17orf58, C1QL2, C3, CA3, CABP1, CACNA2D4, CALM3, CAPN2, CAPRIN2, CBLN3, CCDC110, CCDC172, CCDC50, CCL2, CD19, CDC42EP4, CDH10, CDH2, CDH5, CEL, CELF2, CENPU, CEP89, CGAS, CGB2, CGNL1, CHCHD2, CHODL, CHP2, CHST15, CHST4, CILP2, CIMAP1D, CLDN3, CLN8, CLXN, CNKSR1, CNN3, CNTN1, CNTNAP2, COL17A1, COL18A1, COL21A1, COL5A1, COL5A2, COL8A1, COMMD7, CORO2B, COX10, CPE, CPEB1, CPNE8, CPT1C, CPXM1, CRABP1, CREM, CRIP2, CRIP3, CRIPTO, CRIPTO3, CSAG3, CSF1, CTDSPL, CTNNB1, CTSF, CX3CL1, CXXC4, CYP2S1, CYP4F22, CYTH2, DCTN3, DDIT4L, DDX25, DDX3Y, DEGS2, DENND2A, DGKI, DHDH, DHX32, DHX58, DIAPH2, DNAH9, DNAJC18, DNMT3B, DOCK10, DPPA2, DPPA5, DPYSL4, DRD3, DSCAM, ECM1, ECSCR, EEF1AKMT4, EEFSEC, EFCAB13, EFNA2, EFNB1, EIF1AY, EIF2AK4, EIF2S3B, ELAPOR1, ELK3, ELP3, EMX1, ENC1, ENPP2, ENTREP2, EPHA10, EPHA4, EPHX3, EPN3, ERAS, ESRP2, ETV3L, F2RL2, F8A3, FAM174C, FAM20C, FAM229B, FAM43A, FBN1, FBXO41, FBXO9, FCER2, FCHO1, FGF2, FGFBP3, FIGNL2, FILIP1L, FKBP11, FLI1, FLOT2, FLRT2, FLRT3, FLT3LG, FMOD, FNBP1, FOLR1, FOXB2, FOXC2, FOXN3, FRMPD4, FUT8, FUZ, FXYD1, FXYD7, FZD2, GABRG1, GART, GASK1B, GATD3, GCK, GFAP, GFRA1, GHDC, GLIPR1L2, GLIPR2, GNA15, GNB1, GNG2, GPC1, GPC6, GPR108, GPR87, GREM1, GRIA3, GRID2IP, GRM1, GTF2H2, GUCY2D, GYG2, HAS2, HDAC6, HEY1, HEYL, HK1, HLA-B, HLA-F, HOOK2, HPCAL4, HPGD, HPSE, HRC, HS6ST2, HSFX2, HSPA6, HTR2C, HVCN1, IER5L, IFI16, IGDCC4, IGFBP5, IL18, IL2RB, INPP5J, IP6K3, ITGB5, ITIH5, ITPKB, IVD, IZUMO2, JADE1, JAM2, JAZF1, KCNF1, KCNG1, KCNJ16, KCNK6, KCTD1, KDM5D, KIAA1217, KIF17, KIF5A, KITLG, KLHL15, KLK10, KLK4, KLK7, KRABD4, LAMA4, LAMB1, LARGE2, LBH, LDB2, LDHC, LDLRAD4, LHX4, LIX1L, LMNB2, LOXL1, LPAR1, LPAR6, LRIG3, LRRC15, LRRC23, LRRC27, LRRC58, LRRIQ3, MADCAM1, MAF, MAGI2, MAMLD1, MAP1LC3B2, MAP7, MAP7D1, MAP7D2, MARCKS, MATK, MCHR1, MDFI, ME3, MED14, MEF2B, MEIOB, MEIS2, METTL27, METTL3, MFAP4, MGAT5B, MGST3, MICB, MLH3, MMP2, MN1, MNS1, MRAS, MSH3, MYB, MYBPC2, MYC, MYO10, MYRF, NAALADL1, NACAD, NBEAL2, NBPF1, NDUFAF8, NETO2, NGRN, NHS, NIT2, NKAIN4, NKPD1, NLGN4X, NLN, NME6, NPAS3, NPIPA3, NR2F2, NR3C1, NRGN, NT5E, NUDT8, NUTM1, NUTM2G, ODC1, OGDHL, OLIG3, OR52N2, PAG1, PAH, PANX1, PARVG, PCDHA1, PCDHA12, PCDHA3, PCDHB14, PCDHGA10, PCDHGA11, PCDHGB6, PCDHGB7, PCDHGC3, PCDHGC4, PCDHGC5, PDE10A, PDGFC, PEAR1, PGD, PHC2, PHF14, PHLDA2, PHLPP1, PHPT1, PHYH, PIK3R4, PIM2, PINLYP, PIR, PITPNM3, PIWIL2, PKNOX2, PLBD1, PLCXD1, PLP1, PLVAP, PM20D1, POLM, PON1, POU2AF3, POU3F4, PPFIA3, PPM1N, PPP1R3B, PRDM1, PRICKLE2, PRKACA, PRKCG, PRKX, PRMT2, PRSS23, PRTG, PTCHD4, PTN, PTPRB, PTX3, PUDP, PURA, PWP2, PXMP2, RAB11B, RAB39B, RABGAP1L, RABL3, RADX, RALB, RAP2B, RASAL1, RASSF9, RBM24, RBM46, RBM4B, RCAN1, REEP6, REPS2, RGL1, RGN, RGPD2, RGS20, RHCG, RHOU, RHPN1, RNF152, ROBO2, RPL9, RPS4Y1, RRAS2, RTL5, SALL1, SALL2, SCAMP5, SDC2, SDSL, SERPINB7, SESTD1, SETBP1, SHISA7, SKIC2, SLC15A4, SLC18A2, SLC22A31, SLC2A5, SLC35D1, SLC35F3, SLC39A4, SLC44A4, SLC5A5, SLC7A3, SLFN11, SLITRK2, SLITRK4, SMAD3, SMAD7, SMAGP, SMIM41, SMYD2, SNAI2, SNAP23, SNRNP25, SNX1, SNX21, SNX31, SOAT1, SORBS1, SP140, SPATA20, SPRY2, STAC2, STAG3, STAP2, STC1, STK32B, STX1B, SUMO3, SUSD6, SVEP1, SYNGR3, SYNM, SYP, SYT13, SYT3, SYT4, SYT5, TARS3, TBX15, TBX18, TCF21, TCL1B, TEDC1, TENT5B, TERF1, TFF3, TFR2, TFRC, TGFBR3, THBS2, THEMIS2, THSD7A, TIGD3, TLR4, TM4SF18, TMEM130, TMEM169, TMEM178A, TMEM200C, TMEM216, TMEM229A, TMEM88, TNC, TNFSF11, TP53I11, TP53I3, TPM3, TPTEP2-CSNK1E, TREX1, TRIM22, TRIM62, TRNT1, TRPC6, TSPAN7, TTI1, TTLL12, TUBB4A, TYRO3, UBE2L6, UCMA, UHRF1, UPK3B, USP25, USP9X, USP9Y, UTY, VASH1, VASH2, VAV1, VEPH1, VIM, VPS16, VPS37B, VRTN, VSNL1, VWA5A, WDFY2, WDR74, WIF1, WIPF1, WNK4, WNT7B, WNT8A, XXYLT1, ZBED11, ZBTB10, ZBTB7C, ZEB1, ZEB2, ZFAND2A, ZFP36L2, ZFP69B, ZFY, ZNF135, ZNF208, ZNF229, ZNF257, ZNF274, ZNF285, ZNF296, ZNF391, ZNF428, ZNF467, ZNF492, ZNF493, ZNF525, ZNF528, ZNF534, ZNF562, ZNF578, ZNF613, ZNF615, ZNF662, ZNF676, ZNF703, ZNF707, ZNF728, ZNF729, ZNF829, ZNF850, ZNF883, ZNF98, ZNF99, ZSWIM1
